Paper: PMC4931067
Gene lists read by software from the paper's tables and supplementary files (Rummagene). Names were converted to human gene symbols, whatever the organism studied; row order is not kept.

Column: BMRI2016-1464725.nxml--Gene
Genes (5): MRC1, IL10, CD163, IL1B, IL6
